Paper: PMC13686381
Gene lists read by software from the paper's tables and supplementary files (Rummagene). Names were converted to human gene symbols, whatever the organism studied; row order is not kept.

Column: j_biol-2025-1392_suppl_001.xlsx-TAXIFOLIN_TARGETS-CA2
Genes (433): AKT1 AMY1B PTPN1 OPRD1 AKR1B1 DUSP6 TNNI3K AKT2 PPARA HSD11B1 KIT ALB NMNAT1 TNF THRA ALOX15 NEK2 NMNAT3 DMPK ERBB3 BACE1 SYK NQO1 SORD NEK6 ADAM17 JAK3 ZAP70 CHEK1 ADH1C CYP2C9 SRM DSTYK GRM3 FGFR1 AKR1C1 BST1 AAK1 ESR1 ESRRG BIRC7 CFB FABP6 STK32A RAB9A CYP19A1 EPHX2 PDHB ACHE ANG CA14 GSTM1 RELA TGFBR2 TP53 HDAC8 PABPC1 GRK1 MMP3 CA7 ITK CDK6 RAB5A TRAPPC3 MIF TPI1 TGM3 MMP2 CCL5 VDR IMPA1 SOD2 SHBG NOS2 ATOX1 STK17B GSTM2 MPI RAF1 EGFR CAMKK1 PRKCQ CA4 JAK2 CBS EPHB4 MTHFD1 CDK9 LGALS3 CA5A MMP9 GNPDA1 HSPA1A SLCO1B3 TOP2A UCK2 ACADM PPCDC MAP2K3 QPCT MMP7 CTSK OPRM1 UMPS PIP4K2C PIK3C2G BMP7 HK1 PITPNA DHFR SELP LDHB PRKCZ FDPS GSTT2B PTGIR AMY2A RNASE4 IGF1R EIF4H ARHGAP1 CILK1 TPH1 GABRG2 PTPN6 UBA2 LCN2 ARSA CA12 DUT ALOX5 GABRE MAPK1 CDK13 CDK15 FAP IL2 PAX8 CRABP2 LGALS7 LCK REN PDPK1 CYP2B6 FNTA CA1 HCK STS PRKAA1 CFTR TRAP1 SLCO1B1 SULT2B1 CA3 GSK3B PKLR NUAK1 CDK18 APOA2 TOP1 NCOA1 CCNA2 HSPA8 MAP3K7 SOAT1 PRKCG NT5M BHMT CTNNA1 OAT DCK CDK17 CYP2D6 IMPDH2 NR0B1 CDA AMY1C CAMK4 EDNRA TYMS RAC2 GC CDK2 OPRK1 FHIT ABL1 LGALS2 TDP2 DHODH CTSG PPARD ALDOA TERT HSD17B3 TNNI3 GSTP1 PNMT GART CCNB2 PPP5C MMP1 CBR1 MAPK8 NR1H2 PDE5A LYZ AR PIM1 FABP3 TNNC1 ESRRA FABP7 REG1A CYP1A1 PTPN22 ACVR2B CASP7 F10 CSNK1G2 FYN CTSS CXCR1 PAH NR3C1 TGFBR1 RBP4 RXRA C1S GALE RHEB PLK1 ADAM33 ARG1 PDE3B CSNK1A1 ACP3 HSD17B2 SLC5A4 MAPKAPK2 HADH TNK2 PYGL GPI NR1H3 GPR35 MAP3K3 AHCY FKBP1A TYMP GCK NEK1 B3GAT1 PIP5K1C CD1A CDK4 PRKCH MMP13 PDE4B SULT2A1 CDK1 HSP90AA1 SULT1E1 CIT PFKFB3 YARS1 HPRT1 SHMT1 DTYMK DCLK1 CDK14 HSD17B1 MAPK15 GLI1 MTAP RPS6KA3 ST14 GSR ATIC MET SRMS NUAK2 OTC PAPSS1 SEC14L2 CYP1A2 CHIT1 PLAU GLRA1 XIAP CYP1B1 DPEP1 MAP3K10 NCOA3 PTPN11 TNKS THRB AMY1A HEXB CDK5R1 CDC42BPB TK1 SOAT2 CA6 NR3C2 ARL5A BCAT2 RAB11A NOX4 PLA2G10 HAGH CSNK1A1L MMP8 AMD1 KDR ODC1 PRKACA MMP16 APEX1 NR1I2 CSNK1G1 ANXA5 PRKD3 BCHE PDK2 ABCG2 MMP12 CDK5 MAN1B1 NR1H4 EPHA2 GPR55 PIK3CG XDH MAOB CASP3 RHOA INSR CCNT1 MAPT PKN1 DCLK3 F2 PAK6 PPARG AKR1C3 SDS ABO MAPK14 CYP3A4 FABP4 AKR1C2 KIF11 MAP2K7 CAMKK2 GSTA1 PCK1 CRAT ACE ARG2 CFD MAPK3 HINT1 PGR MME LTA4H APRT CDC42BPA ADH5 ME2 PLA2G2A HMGCR FECH GMPR PGF TBXAS1 NOS3 ERBB4 ADK IMPDH1 HNF4G SLC22A6 ISG20 ESRRB GSTA3 PDE4D CYP2C19 ACVRL1 CAMK2A F7 GLTP CES1 CLPP CLK1 BCL2 FLT1 SERPINA1 IGF1 S100A9 MAPK10 PLA2G5 STAT1 SRC ABCC1 CYP2J2 RNASE3 GABRG1 CDK19 EP300 DPP4 MCL1 LDHA VRK2 HPN ALDH2 SLC5A2 TNNT2 MAOA PTGS1 TTR ABCB1 GABRP MAPK7 STK35 PNP ELANE APP HRAS PIK3R1 SETD7 CTSF CCNB3 GPR18 MAP2K4

Column: j_biol-2025-1392_suppl_001.xlsx-common_targets-F2
Genes (176): SHBG ABCB1 RAC2 TNNT2 NOS2 ABCG2 HADH TYMS ACADM IGF1 SLCO1B3 HSPA8 CHEK1 SERPINA1 AKR1C1 HSP90AA1 ATIC APOA2 IL2 RELA APP GSTM2 CYP1A1 SOAT1 HSD11B1 MMP3 F7 ALDOA GPI SULT1E1 NR3C1 CRAT CYP1A2 ALB NUAK1 VDR MMP13 FABP7 XIAP CDK5 CYP2C19 PRKAA1 AKR1C2 FDPS CBS BCAT2 ACE QPCT ESR1 CFD FKBP1A MAPK8 FABP4 GSTA3 MAP3K7 MAOB CYP3A4 TGFBR2 ESR2 THRA ZAP70 SOAT2 BCL2 GRM3 NR1H4 MMP8 CES1 PGR ADH1C BCHE RXRA CDK2 LGALS3 HK1 OTC PKLR CYP19A1 CASP3 THRB NR1I2 AKT1 STS APEX1 GSR CTSS INSR JAK2 PTGS1 IGF1R CFTR ANXA5 MAPK3 TTR PDE4B NOS3 CHIT1 EGFR TNF PAH PPARA CYP2J2 YARS1 HMGCR MMP2 NR1H3 PCK1 EPHX2 TBXAS1 FABP3 CYP2B6 CDK9 PPARG PPARD MAPT CDK4 PDK2 ARSA NOX4 MMP12 NR3C2 ARG1 CRABP2 TP53 MME LDHB CYP2C9 RBP4 SOD2 MMP1 NQO1 CYP2D6 CCNT1 STAT1 PLAU CCL5 HRAS TOP2A MMP9 KDR RHOA MAN1B1 PIK3C2G SLCO1B1 PLA2G2A MMP7 KIT EDNRA FLT1 RAF1 ADAM17 GSTP1 AKR1C3 NR0B1 XDH CAMKK2 TPI1 REN AMY2A TNNI3 AKR1B1 PYGL NCOA1 TOP1 SELP GSK3B NR1H2 CASP7 CDK1 ACHE CCNA2 MAPK14 S100A9 CYP1B1 MAPK1 LDHA GCK

Column: j_biol-2025-1392_suppl_001.xlsx-Hub_genes_top_50-Unnamed_1; j_biol-2025-1392_suppl_002.docx-1-Name
Genes (50): RXRA TNF RHOA ACE CDK4 ESR1 ABCB1 ANXA5 CDK2 NOS3 MAPK8 GSR CYP1A2 IGF1 SOD2 CYP1A1 ESR2 AKT1 MAPK14 PGR CASP3 HRAS BCL2 ALB HMGCR MAPK3 APP CCL5 RELA JAK2 EGFR GSK3B MMP2 PPARG REN HSP90AA1 ABCG2 CYP2C9 KDR CYP3A4 NR3C1 CYP19A1 STAT1 MMP9 TP53 IL2 PPARA XIAP IGF1R MAPK1

Column: j_biol-2025-1392_suppl_001.xlsx-HYPERLIPIDEMIA_TARGETS-LPL
Genes (1870): EPOR NEDD4 ETFA GSK3B NOTCH1 NPPA FAM89A TYR CDKN1C HSPA5 CHEK1 IFT27 ARL1 ARHGAP29 VEGFA KANK2 ORAI3 MYBPH TP53I3 ALDH3A1 FIS1 BBS4 SH3TC1 LRP6 ARHGAP24 SEMA6B ERO1A ITGAM EPS15 TGFBR2 SMPD1 RUNX2 PANK1 ANGPTL8 ACSL5 MRAP PTK2 USP9X PDIA2 DNAJB6 ADRB3 PDK1 MMP13 KCNQ1 KRTAP1-5 CREB3L3 PDE4B GNG2 CXCR4 S100A8 ACTN4 APOA2 UGP2 MRPS22 TIMP1 MRPS31 NAGA SLC35C1 IL1RN CYCS CACNA1H STAT5A BCAT1 SOCS7 UBE2R2 MGRN1 ALPP GATM IL18RAP MYL2 TNFRSF4 EMP2 SMPD2 RXRG HCAR3 CLINT1 KRT18 ABCB1 UNC13D ALAS1 KCNA4 CD151 SHMT2 LOX ANGPTL3 PAH RIPK3 ECI2 ABCB9 CAV2 ABCC6 RGS16 F5 RIPK1 GAS6 SDCCAG8 FAH KLRF1 CCL20 APOA5 SAA2 SUMF1 VARS1 DOCK7 CXCL12 GPHN NIM1K TTN GNB3 RAB27A OLR1 DEFA1 CTLA4 TRAF2 SDC1 ABCG1 KANK4 GPC5 FMO5 NPC1L1 MPDZ CDH23 PPIAL4A GRM3 SLCO1A2 PDGFRB DHX37 GALK1 CELSR2 PKIB DRD2 HMGCS1 ELOVL5 GNMT ARL6 BIRC2 MAP3K14 MC4R STAT1 MAFB APOE PYGL MAP3K7 AIPL1 ADIPOR1 HADH CHN2 SORT1 SMPD4 PI16 ADRB2 COQ2 FGFR4 CFHR1 HLA-E PNPLA2 MB CASP1 CCNE1 FAS MAP1LC3B ATP5F1B BRCC3 CASP8 HDC ERBB2 ASCL2 CYP2C9 ASL ASS1 ELOVL6 EDNRB CCN2 SEC24A IDI1 CCDC90B LHX3 TPM1 SLC35A1 NINJ1 CALB2 NQO1 SGPL1 CHUK CD40LG EGR2 GYS1 MMP1 SLC22A7 ALPI DYNC2H1 MFSD2A SRXN1 IVD PRKAG2 SOCS4 SERPINF2 FUCA1 CFH CACNA1C TRIM24 CCNA2 MEFV A2M MAD2L1 ECH1 CKMT1B MS4A10 TRADD P4HA1 ACSM3 PPCS ATP2B4 MMP3 HSPA4 TPT1 RELN EGF WNT5A DNAJB4 SLC37A4 SMARCAL1 GSTT2 ACO1 SLC22A12 ALOX5AP RAP1A CANX ME1 GUSB ACOX2 C5AR2 EAF2 MFN2 TECPR2 SCLY BCL3 SLC25A30 CLCN3 CFD ANKRD1 LDLRAP1 RET ZAP70 IL10 PTGDR PTH UBE2G2 GCKR NFKBIA PECAM1 CTH NFATC3 FOXQ1 DDIT4 ALDH3A2 HMGCR KLF2 ITGBL1 GCLM HIF1A HSDL2 TTR LAMA4 ACP5 G6PD LIFR NCF4 CD79A TNFSF10 SQLE COL4A1 RNASEH1 FASLG CYP3A4 PBK DBF4 TNFSF4 COL5A1 PTGES NFKBIB CYP2B6 IFNG GSTM2 GPX3 IRF7 RABGEF1 TNFRSF10B SIRT1 TKT ITGB1 HAS2 CIDEA GAA MGAT4C CEBPA TNNI3 NR1D1 LRAT H2AX PHLDA3 AADAC IDH3B EPN1 TRPC6 B9D1 FBXO21 ASNS GSTA2 CHKA NARS1 AGER CDK1 FKBP1A SELP HK1 ACSS2 GAPDH RETN PNLIP ATP8B1 MNDA CD59 GYG2 XIAP FAM222A MIMS1 ABCD3 BAD SLC25A20 CSPG4 ALDH16A1 SCN5A FKBP8 GPI DNAJC5B ZNF385D CYP2A6 LBH AOC1 CREM TIPARP HNF1A FGL1 SLC27A2 CALM2 FSHB HARBI1 COL4A5 COL2A1 ATP7B LRRC2 CDK2 CYP2D6 HSPB8 TRIM32 NOX4 CERS5 GPX2 LIF PTEN CTSA KCNK13 HLA-DQA1 MVD TCP1 ID1 MIPEP PDLIM1 SMARCA4 GRPEL2 UGT1A3 INSL3 ACACB CYP1A2 CACNA2D3 PRMT7 PIGQ PLIN2 BIRC3 IDS CKMT2 AIG1 GPT2 ARG1 PJA2 TLR2 PDSS2 RBX1 BMAL1 ESR1 PHB2 PGR RERE GJC2 SOAT1 FBXO3 AXDND1 OR4S2 INHA FBXO22 SMN2 RACGAP1 CCNF ASB6 SAT1 CYP2J2 IL36G LCAT SERPINE1 NEIL1 FABP5 PTGDS STK11 TOP1 LNX1 NYNRIN ATE1 AARS1 ALMS1 CXCL2 KLK3 EMD SERTAD1 NR4A1 ORM2 BAX RMND1 MAP3K13 ABHD5 SOD1 GGT1 LPCAT2 MYL3 EP400 DES KL AFP BMPR2 AP2B1 SLC16A1 ENTPD1 NBN DAAM2 BTG2 ITGA3 MMP12 HSPE1 SI MTRR JAK1 TNFRSF11B URI1 ATIC BCAT2 DNAJC5 SLC3A2 TIMD4 DBP FOXO1 THBS1 ABCG8 IL13 ORM1 SCD XPO5 SLC23A2 GBA1 LPCAT3 RFX6 PMM2 WSB1 ENO1 EHHADH LIPC DECR2 PPIAL4E MTOR CDKN2A MDH2 JAK2 HMGCS2 LDHA MKS1 CEBPZ PLA1A NOG KLF6 HMGA1 CES1 PLXND1 KRAS ITCH RHOA TNFRSF1B MAPK1 ANXA5 IFT74 RIDA SIAH2 HDLBP SOD3 CTF1 TMEM120A USH2A DCUN1D1 SELENON PPP1R15A COQ6 HLA-DRA IL4 PSAP CYP4F2 IFNA1 POLR2A TNC RNF19A MDH1 ITGB3BP CYP4A11 TOR3A MCM4 SLC7A7 PCK1 ABCA1 NKX2-6 DHCR7 F9 CAV1 PAX4 EPHA3 SPON2 CDK20 FOXP3 PRKAA2 OASL C4A IRF4 ALDOA CYP11B1 PPP1R15B PPIAL4C CYP7B1 VCF2 PITX2 MTHFR CYP7A1 RAC1 RAET1E ANAPC11 CEBPB YY1AP1 GJA8 RXRA AXIN2 STS VTN CLU CYBA CHRNA2 RAB31 APPL1 VWA8 DDAH1 OR4K5 RALGAPA1 INVS STRBP AHR RGS2 FASN CETP APOC3 ATF3 THRB CASP6 HADHB APOF FKBP15 FARS2 CTSC SHBG AGL NMUR1 LTA OSM BCAR3 ABCC3 KIRREL1 BLOC1S3 S1PR1 CALML3 MGAM NAGS PTAFR COL6A2 RPS10 PHKG1 DNM1L CXCL16 NTHL1 NCOA1 BBS5 NOTCH3 CYP1B1 CDKN1B PPP1R12A CPS1 ADAM22 SMAD2 SESN3 PLAT TALDO1 CERT1 WRN CFAP418 UBE2Q2 PLCG2 ALPK2 CRTC2 MRAS CCNG2 GZMK OR11H1 UBR1 LEPR NSDHL STX11 HAMP PFKM CYP11B2 CREBBP LRSAM1 CTNNAL1 GPIHBP1 LAMA5 LYRM1 ACAN TBC1D8B POTEM ACSL6 H1-2 CTNNB1 ACE2 APC GDNF SMPD3 PDK2 ACAA2 NR1I3 USP36 FBXO36 ENTPD7 CDK5 TYMS HSD3B1 ADIPOQ SERPINE2 ADRB1 CAPN1 SLC27A1 RB1 LMX1B RAD50 DMXL2 BHLHE40 DIABLO CA9 DECR1 LZTFL1 PPARG CCR1 DGKE GARS1 GCK MAP1LC3A COL1A1 HMGB1 TFE3 F3 MYH7 CHIT1 PMVK NUP37 GBE1 ADORA2B PIGC USP4 GATA4 ELP1 CD80 ST3GAL4 CEP19 ABCB4 THBD TTPA INF2 GAS1 PRF1 HSPA13 CCL5 CDC25B NPY HDGFL3 TOP2A IL12B TTC8 USP38 RARG URM1 VBP1 SPNS2 KIT AXL DNAJB1 USP10 BCL2 CASP9 ACO2 RBP2 LAMB2 NPHS1 INS ABCC4 PC TIGD4 ITLN1 PHKG2 HDAC3 MMP7 MUC5AC SOCS6 IL17F TMEM231 TIMP2 CCN1 NF1 ALOX12 DBI GSTP1 SOD2 AGTR1 SLC10A1 SESN1 INSR CALD1 TXNIP PCYT1A LTN1 WNT4 SCARB2 CYP19A1 VCP ABI3BP CD24 LIPA AMY2A AIFM2 CDT1 UCP1 STAT6 P4HB IGF1 NOTCH4 CHID1 SGSH PTGS1 ANO9 NR1H3 CDC45 NUP93 MPO CDH5 ADCY1 PLA2G2A PTF1A BGLAP GOT1 NAMPT CYP51A1 AGA XPC LHB S100A6 IFT140 SIVA1 XBP1 AFG3L2 ALPL TF POMC ATP7A BCHE ATOSA SULF2 IL2 CXCL8 NPHS2 CPT1B BTC MITF FMO1 ZC3HC1 ACHE MGAT1 VSIR NUAK1 MSBP2 LMF1 CRAT GPX1 CYP46A1 GFY ASPH EPN3 FADS2 NCF1 GAPVD1 SCO2 ACOT7 MKI67 APOB SPIRE1 N4BP2L1 ABHD4 MAPT PGM2 RAC2 ST6GAL1 SAA1 HECTD1 ACAA1 PLK2 HTATIP2 SLC25A4 ECEL1 SPP1 SCAP EPHX2 ASGR1 LPXN DNAJC27 CEP128 TRAFD1 MYO5A BNIP3 ITFG2 VCAM1 RBP4 DMD PXN SLC7A5 DNAJA3 VEGFB PEX11A SLC34A2 SYP VLDLR CCNA1 USP3 TJP1 CLPS C2orf69 TNXB PGM1 NFKB1 TLR4 ADORA2A ATF6 EIF2AK3 HSD17B4 DSPP SGK2 NOS1 MMP28 ECHS1 NR0B2 PPP3CA MAPK9 RPL36A-HNRNPH2 SLC7A1 PHKA1 ACACA INSIG1 LOC112694756 MC1R IGF1R BBS1 CRABP2 GSTA5 TGFB1 ANGPT1 LRP2BP AKT1 G6PC3 SLC27A4 CBLB PML TRIM21 DACT2 NPPB BBC3 UGT1A6 USP22 IDUA BCL2A1 GNAS LSR PGM3 LIPE ACAD9 PLG PPBP S100A10 HSP90B1 THRSP SMAD4 ADAM17 GJA1 NHLRC1 APOM ARSA RAD51B CCR5 RPGRIP1L MSTN GDF15 DAB2 RPE65 DNAJA2 CLTC FGF23 TDG PIR COQ7 AHDC1 CXCL1 WDR73 FOS HPS3 TMEM43 VASP PMAIP1 ABCC2 RYR2 KCNJ1 IFT172 TARS1 GPD1 GCG NACC1 BBS2 CALB1 CDC25A SERPINF1 PODXL SUCLG1 NUP160 CDC42 BRAP ATF4 SLC25A13 ENC1 AHSG AGXT2 GSTM3 GALNT2 BBS7 SOAT2 EPO NUP205 NR0B1 BCKDK CNOT4 EGFR SPATA31H1 BDNF LITAF ADCY3 KCND3 ICAM1 FGG CYP11A1 DNAJC2 PEMT CASP12 HSPH1 SENP2 VIM CPT2 RETSAT RAB30 GDE1 CLCN5 OTC PKLR LARS1 RPS6KB1 PPM1D STAT5B EDNRA IL4R TESC SLC25A15 TBC1D4 STXBP2 SLC16A6 SLC6A4 CYBB NOS2 BLK RLF MSH6 SMN1 DHCR24 IGFBP6 UBA5 PRKAA1 XRCC5 APOL1 LPA SNCA PRKAB2 TLN1 RPL39 NPHP1 FZD2 ITIH4 LY6D PLTP CLDN4 EIF2A PRKAG1 LEP S1PR3 XDH CYP17A1 TSFM SMAD1 RPGR FABP2 MYO1F PPIAL4G TAGLN WT1 ALDH6A1 SLC4A2 FABP3 ACOT4 ANPEP CALM1 TEK GLA CREB5 DCX PYGM MLH1 RND3 OR4C6 RORC CCNT1 PDIA5 BRD2 NLRP3 B2M SDC4 CAV3 NUP85 LIPI PLIN1 CXCL5 RNF144B NR1H2 TP53 BECN1 POTEG ACTC1 HPS6 SLPI DDX24 ZMPSTE24 SMAD3 CTSS RDH12 MME ZNF558 ALB SOCS3 PDHA1 F2 IL21 PSEN1 NDRG1 SERPINC1 TFRC SPINK1 SPINK5 NUP107 PDK4 SGCB STAR IGFBP3 PHGDH GATA6 CPXM1 MMP9 PSMB8 CYP2C8 OR4K2 MAP2 TMPRSS2 FAT1 FADS1 DLL4 ACSL4 AGPAT2 PGAM2 DCAF17 NTRK2 FOSB CGB3 YAP1 PHLDA1 HLA-DQB1 MAPK3 LRP8 THRA CCR4 SYNE2 CD83 NUMBL CYB5R3 ANGPT2 PDGFA CORO1A NR4A3 UBE2W SPOP PCSK9 NEDD9 PLD1 MT1A ANXA3 ACAD8 PRKAG3 ENO3 FLT1 MYLIP REN OXA1L MAN1B1 LGALS1 WWC2 PPP1R17 UBR2 CD40 IL27 IL1B PTGS2 CXCL10 VCPIP1 PRIM1 IL23A KPTN ACAT1 FST TM7SF2 PIK3CB XYLT1 GADD45A ACSL1 PCNA PON2 PF4 MFN1 CTTN ADGRE1 MAT2A IFNA2 MAOB FBP2 TOR1B PLIN5 TBXAS1 LRP2 ETFB MSC ZPR1 IBSP NNMT LMNA HP PKP2 IDO1 GGA3 PLIN4 RND1 AKR1D1 TSTD1 SAR1B ARSB JUN GALNTL5 EIF1 NR3C1 OR4C11 AKR1C2 F7 SLC2A1 USF2 ALK CASP3 NFATC4 PHKB MAPK8 NPAP1 JUNB CSRP3 MYO1E APP GMNN A1BG CTSL SREBF2 CD44 RXRB SPATA7 PCDH15 MAGI2 VWF UCP2 ILF3 MYO5B DHTKD1 MYLK CYP4B1 ADD1 C3 CHMP4B S100A9 SLC17A5 CX3CR1 BSCL2 CDK4 NAGLU SLC25A40 CRP CYP2C19 CMIP LYST SLC6A9 NDUFAB1 IL17A UGT1A9 RTN4R NR3C2 COL4A4 HSF1 CX3CL1 NOS3 FOSL1 TFDP2 BHLHA15 PLCE1 OCLN BTK GPAT3 E2F1 DTNB CS OCRL SCAMP1 KCNH2 BBS10 CD14 KIF22 GALNS LMNB2 PKMYT1 HSPA9 YARS1 VNN1 TP53INP1 MAFG SPIRE2 AQP7 HTRA2 KIR2DS2 WSB2 PAX2 CYP2E1 EPN2 NR1I2 ATG12 SKIC2 DGAT1 BMP1 STBD1 IL1A SIRT2 CYP3A7 PTPRQ TNFRSF1A GCAT EPM2A ACMSD ACTA2 SCARB1 SCNN1A DNAJC19 ACADVL BCS1L FAN1 BIRC5 HSP90AB1 SULT1E1 URAD FBXO9 IL25 CTNS FABP1 CCR2 MYH6 TNF KCNJ15 AKR1B10 IL6 ARHGEF10 VCAN F2R UGT2B4 BBIP1 GDI2 SPRED1 MLYCD CPT1A MLXIPL PLOD3 DNM2 FBXO32 C5AR1 DUSP5 ID2 SLC1A7 LAMC3 SULT1A3 MYL5 SLC2A4 NFE2L2 LDLR TANK NOC3L WDPCP GSR AKR1B1 IRAK2 EPRS1 ATP2A2 ITGAL MYH10 CDC6 BBS12 AGRN SLC38A4 UBL4B IL17RB USP7 MIOX NRAP ITGB4 QPRT ADH1C EGR1 TOPORS HOGA1 MVK MANF POR PLCXD3 ANXA1 SESN2 NTRK1 PPP1R3E HSPA8 RAC3 ANLN USPL1 APOC4 F8 IL2RA MMAB GGN APOA4 CYP24A1 OSBPL1A KCND2 MSMO1 SPG11 COX6B2 BMP2 OSGIN1 MMACHC ACE BLOC1S6 RPGRIP1 FLNC UCP3 KRT17 SARS1 GCNT3 PSMB2 AGT ABCG2 CP G6PC2 COL7A1 KIFC1 ECI1 MTR CDKN2D SNX17 SREBF1 ADM GTSE1 KDR OR4K1 RPS6 ADIPOR2 ACTB PI3 GPX4 PAK5 TPI1 HLA-A PPARD CHAT FDPS SPCS3 PMEPA1 TTC21B FKBP4 MTM1 ACTN2 PLA2G7 CD55 ABCB6 IL16 FABP12 PSMC3IP CFTR CLDN18 RARB NPC2 KLF10 KRT13 MTTP WFS1 NTPCR MGST3 APOC1 LEF1 HERC3 RHOF CCDC34 MYBPC3 DUSP1 USP1 ADRA2A CYP3A5 ARHGAP4 TRIAP1 CISH CUBN PGK1 CYP27A1 CROT KLF16 DKK1 QPCT DOCK6 IARS1 PYGB SURF1 FOXO3 FGF21 PON1 RDH16 CDK9 BCR TXNRD1 SIK1 ACAT2 CCND1 DDHD1 CASP7 HNF1B FOXC2 AQP3 HPS5 CHEK2 ANKFY1 DNAJC3 TRIB3 CIITA PSMB9 ABCB11 HMOX1 NEK3 GH1 CHRM5 CCL2 SMAD5 AK4 ESR2 RYR1 GYG1 DDIT3 COLQ PRRG4 LTB DNAJB9 RNF14 ENPP2 AKR1C1 MMP10 FADS3 UGT2B15 UPK2 FGB GNB1 HADHA GK SDHB AP3B1 FBXO30 PRKAB1 UGT2B7 LBP SEL1L CRB2 NCOA2 PSMD4 PLAU EPHA8 RHOC CEP290 SRL EEA1 LIPG PIK3C2A IFIH1 ARFGEF2 UGT1A1 OR4N2 ACADL CREB1 LAMP2 KANK1 PNLIPRP2 ACSL3 PPARGC1A CYP4X1 CYP1A1 CD86 ATP6V1E1 ETFDH SELE ELK4 DNMBP MPV17 EDN1 CRADD SH2B1 TNFRSF21 HCAR2 ANGPTL4 ARHGEF2 NPHP3 BCL2L1 MPEG1 SORL1 VCL CCL3 PPP1R3D TNNT2 CSF1R STAT3 NLGN3 VDAC1 ABCB7 RELA MMP19 NR1H4 TULP1 PDGFB EIF4EBP1 SULT1C2 ADA LMCD1 CST8 SCD5 ALDH1A2 AQP9 SLCO1B1 IFFO1 IKBKB NRP1 HAX1 ATG7 LDHB COL12A1 CASP4 SP1 TFF1 GLB1 ADAMTS13 IGF2R HRAS FAM161A GFRA1 BCAS3 BDH1 SQSTM1 PPDPF EIF3C CMBL ACLY SH3BGRL2 KRT8 PPP1R14A DRD1 CCL13 CKB MMP2 APOH PDGFRA COL11A1 ITGB3 PNPLA5 CYLD AKR1C3 ARHGAP8 CYP39A1 IL20RB SP7 AGXT WNK4 LRP1 ATF2 HSPA4L MARS1 CASQ1 HSP90AA1 IL18 APMAP CDKN2B FOXRED1 BAG3 FGA KEAP1 DPH3 PPARA COL13A1 MAN1A2 ADH4 RAF1 COQ8B RSRC2 GADD45B HES5 PLPBP SYNPO MGLL CKM CD27 PPAN SMAD9 HSD11B1 RASGRF1 PRODH APOA1 OR4Q3 LSS DIRAS3 FABP7 SULT4A1 CSF2 HLA-DRB1 OR4P4 NREP FNDC11 PRKG1 ALDOB TFG GHR MCOLN1 ITGB2 RAMP2 PLA2G1B GNE INSIG2 CLN3 SPG21 MKKS NPC1 SPMIP11 DNAJC14 KRT15 GJB2 HNF4A HILPDA CTSD SLC22A5 GPAM RAB11B ALG1 FGR MGMT APEX1 CCNB1 CDKN1A SIRT4 VDR ACOT2 CXCR2 BTBD9 ACADS TDO2 GPT NCEH1 MYO7A HSPB1 ABCG5 SRD5A3 PARP1 IL22 GYS2 ACOX1 TRA FBP1 MAP3K1 KIRREL2 POMT1 CYP8B1 NOS1AP BMF ABCC9 B3GALT9 NUP133 KCNJ11 SLC2A2 TRIM63 CD36 FGF2 COL3A1 PSMC6 MSR1 PIK3C2G RFC5 COG2 MMP8 GPR183 IRF1 DYNC2LI1 RO60 ETNK2 CFLAR NEUROD1 GCLC SLC25A34 AHI1 SPSB1 CBS MAPK14 FLOT1 OGG1 AMPD1 IL33R RARA RNF125 TMEM70 FAM241A KSR2 MERTK APOC2 PDX1 CLASRP FDFT1 CST11 SLCO2B1 SLCO1B3 MYC LGALS3 AURKA MMD HMGCL ANKRA2 MDM2 LPGAT1 IL1R2 GOT2 IRS1 USF1 ACADM CSF3 ADAMTS2 LCA5 ARPP21 SON CLTCL1 CAMKK2 PCSK1 HES1 FLNB FN1 C9 ATM PHKA2 STAP1 FOSL2 MYH9 FABP4 PTPRO ACOT1 G6PC1 GSTA3 SLC22A8 OR11H12 AGTR2 CAPZA2 EIF2S2 SERPINA1 PCK2 CEBPD BBS9 SEC63 HLA-F KLF11 CD2AP GALT F11R CAPZA1 KRT23 MGP NET1 SLC16A13 TRIB1 FGF19 ARHGDIA SLC2A10 MPG ARIH1 ARHGEF17 PTPRF CHST8 CCL4 CAT CLOCK OPA1 PDRG1 COL4A3 DGAT2 TAB1 UBE3A DLK1 AVIL TRIP12 LRRC31 CYP4A22 HAL
